Gene lists read by software from the paper's tables and supplementary files (Rummagene). Names were converted to human gene symbols, whatever the organism studied; row order is not kept.

Genes (135): AATF ABL1 ACAA2 ACKR3 ACVR1 ACVR1B ADORA1 AEN AGT AGTR2 AKT1 AKT2 AKT3 ANKRD13C ANXA6 APAF1 APPL1 AR ARHGEF2 ARL6IP5 ARMC10 ARRB2 ASAH2 ATF3 ATM BAD BAX BCL2 BCL2L1 BID BIRC2 BIRC3 BMF BRMS1 CAPN1 CAPN2 CASP10 CASP3 CASP6 CASP7 CASP8 CASP9 CAV1 CEACAM5 CEACAM6 CFLAR CHEK2 CHP1 CHP2 CHUK CRYBA1 CSF2RB CYCS DAPK2 DFFA DFFB E2F1 ENDOD1 ENDOG EXOG FADD FAS FASLG IKBKB IKBKG IL1A IL1B IL1R1 IL1RAP IL3 IL3RA IRAK1 IRAK2 IRAK3 IRAK4 ITGA5 ITGB1 MAP3K14 MAP3K7 MCL1 MTOR MYBBP1A MYD88 NFKB1 NFKBIA NGF NOTCH1 NTRK1 NTRK2 PDK4 PIK3CA PIK3CB PIK3CD PIK3CG PIK3R1 PIK3R2 PIK3R3 PIK3R5 PPP3CA PPP3CB PPP3CC PPP3R1 PPP3R2 PRKACA PRKACB PRKACG PRKAR1A PRKAR1B PRKAR2A PRKAR2B PRKX PTK2 PTRH2 RELA RIPK1 SIK1 SNAI2 SRC STK11 TFDP1 TLE1 TLE5 TNF TNFRSF10A TNFRSF10B TNFRSF10C TNFRSF10D TNFRSF1A TNFSF10 TP53 TRADD TRAF2 TSC2 XIAP ZNF304
Column: aging-14-204042-s001.docx-0-AIFM1
Caption: (Gene Ontology) and KEGG (Kyoto Encyclopedia of Genes and Genomes) datasets in GSEA database (**Supplementary Table 1**)

Genes (135): ATP2A1 ATP2A3 ATP5IF1 AVP BAG3 BAG5 BAG6 BAK1 BBC3 BCAP31 BCL10 BCL2A1 BCL2L10 BCL2L11 BCL2L12 BCL2L14 BCL2L2 BCL3 BCLAF1 BDKRB2 BDNF BECN1 BIK BIRC6 BLOC1S2 BMP4 BMP5 BMPR1B BNIP3 BNIP3L BOK BRCA1 BRCA2 BRSK2 BTK CAAP1 CASP1 CASP12 CASP2 CASP4 CASP5 CASP8AP2 CCAR2 CCK CD14 CD24 CD27 CD28 CD38 CD3E CD44 CD5 CD70 CD74 CDIP1 CDKN1A CDKN2D CEBPB CHAC1 CHCHD10 CIB1 CIDEB CLU COA8 COL2A1 CRADD CREB3 CREB3L1 CRH CRIP1 CSF2 CSNK2A1 CSNK2A2 CTH CTNNA1 CTSC CTTN CUL1 CUL2 CUL3 CUL4A CUL5 CX3CL1 CX3CR1 CXCL12 CYLD CYP1B1 DAB2IP DAP DAP3 DAPK1 DAPK3 DAPL1 DAXX DBH DCC DDIAS DDIT3 DDIT4 DDX3X DDX47 DDX5 DEDD DEDD2 DELE1 DEPTOR DIABLO DIDO1 DNAJA1 DNAJC10 DNM1L DPF2 DYRK2 E2F2 EDA2R EIF2AK3 ELL3 ENO1 EP300 EPHA2 EPO ERBB3 ERCC6 ERN1 ERN2 ERO1A ERP29 EYA1 EYA2 EYA3 EYA4 FAF1 FAIM FAIM2 FAM162A
Column: aging-14-204042-s001.docx-0-ATF4
Caption: (Gene Ontology) and KEGG (Kyoto Encyclopedia of Genes and Genomes) datasets in GSEA database (**Supplementary Table 1**)

Genes (124): FBH1 FBXW7 FEM1B FGA FGB FGF10 FGFR1 FGFR3 FGG FHIT FIGNL1 FIS1 FNIP2 FSTL1 FXN FYN FZD9 G0S2 GABARAP GATA1 GATA4 GCLM GDNF GFRAL GGCT GHITM GNAI2 GNAI3 GPER1 GPX1 GRINA GSDME GSK3A GSK3B GSKIP GSTP1 GZMB HDAC1 HERPUD1 HGF HIC1 HIF1A HINT1 HIP1 HIP1R HIPK1 HIPK2 HMGB2 HMOX1 HNRNPK HRAS HRK HSPA1A HSPA1B HSPB1 HTRA2 HTT HYAL2 HYOU1 ICAM1 IFI16 IFI27 IFI27L1 IFI27L2 IFI6 IFNB1 IFNG IGF1 IKBKE IL12A IL19 IL2 IL20RA IL33 IL4 IL6R IL7 INCA1 ING2 ING5 INHBA INHBB INS ITGA6 ITGAM ITGAV ITM2C ITPR1 ITPRIP IVNS1ABP JAK2 JMY JUN KDM1A KITLG KRT18 KRT8 LCK LGALS12 LGALS3 LRRK2 LTBR LY96 MADD MAEL MAGEA3 MAP2K5 MAP3K5 MAPK7 MAPK8 MAPK8IP1 MAPK8IP2 MAPK9 MARCHF7 MAZ MDM2 MELK MFF MIF MKNK2 MLH1 MLLT11 MMP9 MNT
Column: aging-14-204042-s001.docx-0-FASTK
Caption: (Gene Ontology) and KEGG (Kyoto Encyclopedia of Genes and Genomes) datasets in GSEA database (**Supplementary Table 1**)

Genes (135): MPV17L MSH2 MSH6 MSX1 MUC1 MUL1 NACC2 NANOS3 NBN NCK1 NCK2 NDUFA13 NDUFS3 NFATC4 NFE2L2 NGFR NKX3-1 NLE1 NME5 NMT1 NOC2L NOG NOL3 NONO NOS3 NOX1 NR4A2 NUPR1 OPA1 P2RX4 P2RX7 P4HB PAK2 PAK5 PARK7 PARP1 PARP2 PAWR PCGF2 PDCD10 PDCD5 PDCD6 PDIA3 PDK1 PDK2 PDPK1 PDX1 PEA15 PELI3 PERP PF4 PHIP PHLDA3 PIAS4 PIDD1 PIH1D1 PINK1 PLAGL2 PLAUR PLEKHF1 PLSCR3 PMAIP1 PML POLB POU4F1 POU4F2 PPARD PPIA PPIF PPM1F PPP1CA PPP1R13B PPP1R15A PPP2R1B PRDX2 PRELID1 PRKCA PRKCD PRKDC PRKN PRKRA PRODH PSEN1 PSMD10 PSME3 PTEN PTGIS PTH PTPMT1 PTPN1 PTPN2 PTPRC PTTG1IP PYCARD QARS1 RACK1 RAF1 RB1 RB1CC1 RBCK1 RET RFFL RHOT1 RHOT2 RIPK3 RNF183 RNF186 RNF34 RNF41 RPL11 RPL26 RPS27L RPS3 RPS6KB1 RPS7 RRP8 RTKN2 RTL10 S100A8 S100A9 SCG2 SCN2A SCRT2 SELENOK SELENOS SENP1 SEPTIN4 SERINC3 SERPINE1 SFN SFPQ SFRP1 SFRP2 SGMS1 SGPL1
Column: aging-14-204042-s001.docx-0-MOAP1
Caption: (Gene Ontology) and KEGG (Kyoto Encyclopedia of Genes and Genomes) datasets in GSEA database (**Supplementary Table 1**)

Genes (133): ANLN ANO6 DTX3L EMP1 EMP2 EMP3 FAM220A FHOD1 FMNL1 FSTL4 FURIN H2BC9 HAP1 HSF1 IRGM LPAR1 LPAR3 MYLK NHERF1 NTRK3 PANX1 PARP9 PCSK6 PMP22 PTPRT ROCK1 SDF4 SH3RF1 SHH SHISA5 SIAH1 SIAH2 SIRT1 SIVA1 SKIL SLC25A5 SLC35F6 SMAD3 SNAI1 SNW1 SOD1 SOD2 SORT1 SP100 SRPX SST SSTR3 STK24 STK25 STK3 STK4 STRADB STX4 STYXL1 SYVN1 TAF9 TAF9B TCF7L2 TERT TFDP2 TFPT TGFB1 TGFB2 TGFBR1 THBS1 TICAM1 TICAM2 TIMM50 TIMP3 TLR3 TLR4 TM2D1 TMBIM1 TMBIM6 TMC8 TMEM102 TMEM109 TMEM117 TMEM14A TMEM161A TNFAIP3 TNFRSF12A TNFRSF1B TNFRSF25 TNFSF12 TOPORS TP53BP2 TP63 TP73 TPD52L1 TPM1 TPT1 TRAF1 TRAF7 TRAP1 TRIAP1 TRIB3 TRIM32 TRIM39 TXNDC12 TYROBP UACA UBB UBE2K UBE4B UBQLN1 UMOD UNC5B URI1 USP28 USP47 VDAC2 VNN1 WDR35 WNT4 WWOX XBP1 YAP1 YBX3 YWHAB YWHAE YWHAG YWHAH YWHAQ YWHAZ ZC3HC1 ZDHHC3 ZMYND11 ZNF205 ZNF385A ZNF385B ZNF622 ZSWIM2
Column: aging-14-204042-s001.docx-0-SGPP1
Caption: (Gene Ontology) and KEGG (Kyoto Encyclopedia of Genes and Genomes) datasets in GSEA database (**Supplementary Table 1**)

Paper: PMC9134960
